Paper: PMC10800708
Source: Rummagene, which extracts columns of genes from supplementary tables. Genes are given as human symbols even where the study used another organism, and not in the table's order.

Column: fphar-14-1308400.nxml-TABLE_2-Combinations
Genes (5): C6 C5 C3 C4A C2
